Gene lists read by software from the paper's tables and supplementary files (Rummagene). Names were converted to human gene symbols, whatever the organism studied; row order is not kept.

Genes (15): ANGPT1, B3GALT5, BMPER, CALN1, KCNK3, LELP1, LRPPRC, MADD, NECAB2, NHSL1, PDGFRA, PHF19, PPARGC1A, TNR, ZBTB16
Column: mv-v24-127.nxml--Nearest_gene
Caption: in GWAS analyses for corneal astigmatism [16], refractive astigmatism [17], and corneal curvature [15,40,41]. **Table 2**  Most strongly associated marker in each region in the GWAS meta-analysis of all samples (Europeans and Asians of all ages combined)PDGFRAPPARGC1AMRPL11P2CASC11LINC01512MADDZBTB16PHF19KCNK3NECAB2BMPERTNRANGPT1C9orf129CALN1B3GALT5LOC100421281LRPPRCNHSL1LELP1

Paper: PMC5800430
